Gene lists read by software from the paper's tables and supplementary files (Rummagene). Names were converted to human gene symbols, whatever the organism studied; row order is not kept.

Genes (841): ACE2, ASMT, VGLL1, MAP3K15, GATA1, DUSP9, CCDC160, XG, BCAP31, DGKK, COL4A6, TEX13A, ATP6AP2, AR, MECP2, CT47A3, TGIF2LX, RAB9A, H2AB3, GAGE13, VCF2, ARX, CSAG3, TASL, GDI1, RBM3, TMEM255A, SMIM10L2A, KLHL15, PAGE3, ZIC3, FTSJ1, IQSEC2, KDM5C, ATRX, SPANXD, TXLNG, MCF2, ZNF185, TSC22D3, LOC127933115, PRR32, NDP, CLDN34, CDX4, PRAF2, EIF1AX, FAM236C, IL3RA, MID2, OPN1LW, EFNB1, ATG4A, AMOT, ITGB1BP2, OCRL, AMELX, FAM47C, ATP6AP1, RPL39, MAP7D3, CENPVL2, SLC7A3, UBE2NL, LHFPL1, SPRY3, F8A3, H2AL3, EIF2S3, HSD17B10, FRMD7, HS6ST2, MAGEC2, ARSD, GAGE10, CENPVL3, ARR3, SLC25A14, GPR82, CT47A1, PIGA, PIN4, UPRT, RPS4X, G6PD, PWWP4, SAT1, KANTR, GPR143, PPP2R3B, IL1RAPL1, ASB12, RS1, ZRSR2, GCNA, TRPC5, CHST7, SPIN2A, DLG3, CXorf51A, UTP14A, RPL10, PGK1, TSPAN6, PCSK1N, ZCCHC13, WNK3, OPHN1, MMGT1, AMER1, GABRE, BEX1, OTC, MAGEB3, SSX1, MAGEE2, SOX3, TEX11, TEX13C, ARHGAP4, PRPS1, NXF2, RTL3, FAM236D, HDAC8, ZC4H2, CT47A5, OPN1MW, VCX3B, GPR101, PHKA2, AP1S2, VCX2, HDAC6, FAM9A, GAGE12F, DCAF8L1, PABPC5, COL4A5, FAM236B, XIAP, FAM50A, TEX28, CHRDL1, SSX4B, TCEAL8, BTK, EZHIP, NCBP2L, LANCL3, F8A1, MAGEB17, KIF4A, TCEAL9, MAP7D2, S100G, MAGEA6, DNASE1L1, CXorf49, MAGEB18, TIMM8A, NXF3, SYTL4, RPL36A, GPR174, ZCCHC12, PABPC1L2A, ADGRG2, NUP62CL, USP26, CPXCR1, SPIN3, CCNB3, KLHL4, SYAP1, SASH3, PNMA6F, KLHL13, FLNA, SCML1, KDM6A, OFD1, PABPC1L2B, BRCC3, MOSPD2, PLCXD1, PDZD11, RADX, PPP4R3C, SMC1A, CSF2RA, GAGE12G, PLXNB3, FUNDC2, AKAP4, CBLL2, ZNF275, PHF6, ARAF, STARD8, FAM199X, PUDP, ABCB7, CETN2, FGF16, APOO, NUDT10, GAGE12H, MPC1L, RHOXF2, USP11, ZNF630, CD40LG, MAGEB6, ARMCX2, RP2, IKBKG, DKC1, MAGEB4, TMEM31, SPANXN1, GAGE12B, ZFX, PDK3, SH2D1A, RPL36A-HNRNPH2, CLDN2, CRIPTO3, ACSL4, JADE3, HDX, DMRTC1B, NSDHL, APLN, RNF113A, AGTR2, MAGEB10, CTAG2, FANCB, FAM47B, GPRASP3, PBDC1, HMGN5, CT47B1, ARMCX6, SH3KBP1, GPKOW, HSFX3, NDUFB11, PLP2, MID1, BEX3, ADGRG4, BEX2, BCLAF3, VCX3A, IRS4, EOLA1, ARHGEF9, MAGED1, SMS, GPC3, GTPBP6, GPC4, CXorf51B, FAAH2, CLIC2, PRPS2, UXT, CLCN5, PNPLA4, FMR1NB, EDA2R, HCCS, PCDH11X, RPS6KA6, PASD1, RPS6KA3, CACNA1F, RBMX2, NALF2, PAGE5, CD99L2, SUPT20HL2, DIPK2B, DOCK11, SLC9A6, ATP11C, MPP1, PFKFB1, H2AB1, MAGEA9, GPM6B, DGAT2L6, KCND1, NKRF, ARHGAP36, SUPT20HL1, PNMA6A, TENM1, IL1RAPL2, SPANXA1, FUNDC1, CT45A7, BMP15, TIMP1, GYG2, CT47A7, SSX2B, POU3F4, SPIN2B, ABCD1, CTAG1B, SMPX, EGFL6, EMD, HUWE1, PIR, CTPS2, RIBC1, OPN1MW3, PABIR2, SRPX2, CASK, THOC2, MTM1, TFE3, BMX, CHM, TCEANC, TSPYL2, ZNF41, FAM47A, ATP2B3, GAGE2A, LOC128031833, MAMLD1, PAK3, MAGED2, MBNL3, PAGE1, RTL8B, ATP1B4, GSPT2, PGAM4, MAGEB2, RBBP7, ETDA, ITM2A, CT47A12, CD99, SERTM2, SSX2, RAB39B, PPP1R3F, TAFAZZIN, SPACA5B, ETDC, YIPF6, GAGE12J, RAB40A, MAGEA9B, ARMCX1, BEX5, LRCH2, CT55, SMIM9, PRDX4, CDKL5, KRABD4, AWAT1, FAM120C, VCX, PAGE2, OTUD6A, SMARCA1, DYNLT3, FOXR2, VSIG4, UBE2A, POF1B, TBC1D8B, KIAA1210, RTL8A, CT47A8, RGN, CLTRN, CNKSR2, PQBP1, YY2, ASB11, PSMD10, TAF9B, SRPX, CT45A10, UBQLN2, SHOX, GPR119, PTCHD1, FAM156A, PLP1, NLGN4X, CT47A9, SERPINA7, CSAG1, CT47C1, ZBED1, MED12, STAG2, USP51, ATP7A, SLC9A7, MSN, GRPR, ERCC6L, VBP1, SUV39H1, CXorf65, CUL4B, MBTPS2, CCNQ, PGRMC1, RAI2, HCFC1, F8, STS, FAM3A, RAB40AL, RNF128, GJB1, NHS, SLITRK2, PPEF1, IDS, NR0B1, MED14, H2AB2, SPANXC, MID1IP1, MOSPD1, ARMCX5, SHROOM2, DNAAF6, PRICKLE3, XPNPEP2, CENPI, PNCK, TAF1, EOLA2, DACH2, CA5B, CT45A6, CXorf66, SH3BGRL, TSPAN7, SLC25A6, MAGEB16, CT45A1, SSR4, ETDB, HNRNPH2, MTMR8, XAGE5, SMIM10, TMEM187, LUZP4, CXCR3, BGN, TRMT2B, NXT2, XAGE3, ZMAT1, SEPTIN6, DHRSX, SSX3, MTMR1, MAGEA11, TKTL1, IGSF1, STK26, PDZD4, TCEAL5, CYLC1, TMSB15C, OTUD5, H2BW1, GDPD2, ASMTL, FAM156B, EFHC2, CCDC120, PAGE2B, PRRG1, CT45A9, NKAP, RBMX, RHOXF1, RAB9B, PCDH19, RBM10, EDA, ESX1, CFP, WDR45, CENPVL1, SPANXN4, CHIC1, TEX13D, IL2RG, KLF8, KCNE5, TREX2, FGF13, CT47A2, MAGEA8, MAGEA2, TCEAL4, F9, ZNF711, AIFM1, GABRQ, ZNF75D, MAOB, SHROOM4, ITIH6, SYP, RPA4, WAS, WDR13, ZDHHC15, PHEX, CYSLTR1, CSAG2, PORCN, VSIG1, GPR173, TRAPPC2, AKAP14, FOXO4, ELF4, ACTRT1, SCML2, ZXDB, SYN1, SYTL5, ARSF, TAF7L, SPANXN5, RIPPLY1, PHKA1, GK, MAGEA2B, ALG13, TCEAL7, NONO, SRPK3, GPR34, ZNF157, ALAS2, MSL3, ELK1, SLC6A8, FHL1, CRLF2, RBM41, TCEAL1, DRP2, TMSB15A, USP27X, FAM9C, COX7B, RTL9, RRAGB, HPRT1, ATXN3L, CT47A10, RAB41, ZBTB33, CT47A6, ZXDA, SLC35A2, MAGEA3, TRO, PJA1, MAGEB6B, KLHL34, CXorf58, TRPC5OS, DIAPH2, MAGEA4, RENBP, SMIM10L2B, F8A2, SLC25A5, ZNF449, NUDT11, SPANXN3, ZC3H12B, BCORL1, HMGB3, PDHA1, TNMD, CT47A11, DCX, SSX4, XAGE1B, LPAR4, NYX, MAGEA12, P2RY8, HSFX4, XK, MAGED4B, FAM236A, LONRF3, CXorf49B, CXorf38, FMR1, FAM133A, GAGE12C, INTS6L, RLIM, TLR8, MAGIX, GAGE12E, NHSL2, ZMYM3, ZFP92, NLRP2B, IRAK1, CDK16, TCEAL3, TAB3, TCP11X1, ZDHHC9, TMSB4X, HAPSTR2, AMMECR1, CT45A3, STEEP1, FRMPD3, TCEAL2, PRRG3, LAMP2, DDX3X, PNMA3, FGD1, PLS3, ARMCX3, VMA21, PCYT1B, WWC3, LOC101059915, PLXNA3, MCTS1, DMD, GRIPAP1, PHF8, EBP, NEXMIF, MAGT1, ERAS, SPIN4, ARSL, POLA1, TMEM35A, OPN1MW2, CLCN4, SPANXN2, ARL13A, FRMPD4, CT45A5, MAGEB5, WDR44, MORF4L2, BEX4, HSFX1, UBL4A, PAGE4, CT45A8, GUCY2F, CITED1, TFDP3, SAGE1, TCP11X2, MAOA, GAGE1, GAB3, PWWP3B, XKRX, NLGN3, C1GALT1C1, AWAT2, GPR50, SATL1, NBDY, GABRA3, GLRA2, MAGEH1, ZNF674, HEPH, CSTF2, MAGEC1, TMEM185A, PPP1R2C, SLC25A53, ENOX2, BRWD3, IGBP1, FTHL17, RTL8C, TMEM47, LDOC1, ARMCX5-GPRASP2, SSX7, APEX2, IL13RA1, CT83, CTAG1A, ARMCX4, SLITRK4, NAP1L2, CFAP47, XAGE2, SPANXA2, MAGEA10, APOOL, HTATSF1, FOXP3, ASB9, TLR7, TENT5D, GLA, HTR2C, USP9X, TBX22, RAP2C, GNL3L, PABIR3, AVPR2, GPRASP1, ZNF81, LAGE3, UPF3B, GEMIN8, AFF2, MORC4, GNG5B, BCOR, IDH3G, P2RY10, TSR2, GRIA3, MAGEC3, TEX13B, H2BW2, HAUS7, ARHGAP6, SLC6A14, MAGEB1, SOWAHD, DDX53, DCAF8L2, MAGEE1, ANOS1, ZCCHC18, CT47A4, ZNF280C, IL9R, BRS3, CYBB, CNGA2, HSFX2, DCAF12L2, NDUFA1, TIMM17B, OGT, DUSP21, GLUD2, FATE1, OR13H1, BEND2, NAA10, NOX1, CCDC22, CT45A2, MXRA5, CAPN6, SLC38A5, NXF2B, XAGE1A, RTL5, ARHGEF6, FAM9B, RHOXF2B, GAGE12D, SLC10A3, SLC25A43, TMEM164, NAP1L3, SPANXB1, RBMXL3, AKAP17A, VAMP7, TMLHE, PNMA6E, TMSB15B, SSX5, RAB33A, H2AP, LAS1L, PNMA5, P2RY4, L1CAM, ARSH, MAGEA1, SLC16A2, TBC1D25, REPS2, ACOT9, RPGR, GPRASP2, PLAC1, PIM2, SPACA5, ZNF182, GLOD5, UBA1, RTL4, SNX12, LOC122319696, DCAF12L1, TBL1X, IL13RA2, CMC4, MTCP1, VEGFD, MAGED4, PRKX, NRK, DMRTC1
Column: media-3.xlsx-FvM_promoter_methylation-Unnamed_8; media-4.xlsx-FvM_genebody_methylation-Unnamed_8; media-5.xlsx-FvM_gene_expr_DESeq2-Unnamed_8

Genes (842): TGIF2LX, HNRNPH2, MCTS1, ENOX2, TEX13C, CXorf38, MBNL3, TCEAL8, ACOT9, OPN1LW, SPRY3, CDK16, GAGE12F, RAB40AL, ZNF182, SCML2, SSX5, KCNE5, NUP62CL, KIAA1210, NALF2, H2BW1, ERAS, SLC10A3, MTM1, PNMA6E, PIR, USP27X, SMC1A, ARHGAP6, PHKA1, ZXDA, GPR101, RPA4, STS, ATP2B3, TAF9B, GAGE12C, SOWAHD, PGK1, SSR4, IL1RAPL2, F8A3, SMARCA1, TFE3, XKRX, NONO, SUV39H1, GPR173, PHF6, CFP, TIMP1, FMR1NB, SPACA5, FOXR2, MAGED2, CFAP47, CXorf49, NLGN3, EOLA1, H2AP, RNF128, DGKK, NRK, DUSP9, AFF2, SLC9A6, IGSF1, ABCD1, CT47B1, STAG2, AMMECR1, MECP2, EBP, CXorf65, CLDN2, CLDN34, FAAH2, CTAG2, GLUD2, FUNDC1, SMIM10L2A, TMEM185A, RAB41, SLITRK4, STEEP1, HPRT1, RP2, RPS6KA6, RS1, ASB12, CTPS2, MAOA, NXF3, ZNF185, TMEM35A, RAP2C, PGRMC1, MAGEA2, BMP15, ARL13A, VCF2, ARSH, KLHL4, MORC4, ITM2A, TRPC5, MAGEA9, OPHN1, SMS, TAF7L, RTL9, GDI1, PSMD10, ARHGEF6, GAGE12J, EGFL6, FGF13, CT55, ZIC3, GAGE12E, ADGRG2, SATL1, TSPAN7, MAGEB5, VMA21, DMD, CD99L2, GCNA, ATP6AP1, CCNB3, H2AB3, OCRL, NLRP2B, TAFAZZIN, ADGRG4, PAGE2B, CYBB, SLITRK2, PNMA5, VAMP7, PNMA6A, MAP3K15, SPIN4, LHFPL1, TCEAL7, CT45A9, PABPC1L2B, CACNA1F, LOC122319696, RNF113A, SLC25A5, SPANXN1, SPACA5B, DMRTC1, KANTR, GAGE1, AKAP17A, PRPS2, MAGIX, ASMTL, LOC101059915, MID1, DGAT2L6, TCEAL3, SLC25A14, ATP11C, TREX2, S100G, NLGN4X, PLXNB3, SMIM10L2B, GAGE2E, CSAG3, POLA1, TCEAL5, SPANXA2, FLNA, AWAT1, FAM236A, FAM156B, CT45A2, LOC128031833, FAM236C, ETDB, PPP4R3C, HTATSF1, GNG5B, ARMCX5, PCDH19, SUPT20HL1, AP1S2, ZNF280C, GAB3, PNMA3, FRMPD4, SPANXN5, RTL8C, MAGEB17, CHST7, ZDHHC9, SPANXN4, CA5B, IDH3G, CENPVL1, LAS1L, PGAM4, EFHC2, ZNF275, DIAPH2, MSN, CCDC160, ZFX, MAGEC1, GAGE12B, PUDP, CENPVL2, RBM10, GYG2, KLHL15, CT47A7, SPIN3, TCEAL4, TCEAL1, EIF1AX, BEX5, WDR13, ZCCHC12, WDR45, PIN4, VCX3B, FAM9C, GABRQ, SLC25A6, RHOXF2, FAM47C, CUL4B, IL3RA, FOXO4, NAP1L2, RBMX2, RHOXF2B, PTCHD1, CRLF2, CT47A9, MAP7D2, XAGE1B, STARD8, GLA, RTL8B, GAGE12H, IRS4, KCND1, RTL3, ZCCHC18, TIMM17B, GPC3, LUZP4, GRIPAP1, HDAC6, MAGEA4, EIF2S3, AIFM1, MTMR8, STK26, RPS6KA3, NKRF, CXCR3, BMX, SPIN2B, MORF4L2, MAGEB10, SEPTIN6, RIPPLY1, LPAR4, HAUS7, UBL4A, VSIG4, MMGT1, H2AB2, MPC1L, ZBTB33, NOX1, SAGE1, ZXDB, RAB40A, HAPSTR2, MAGEB1, SPANXA1, NUDT11, PPEF1, PPP1R3F, TKTL1, ATP1B4, PAGE3, SPIN2A, TMEM31, IDS, DYNLT3, UBQLN2, ITIH6, SMIM9, FRMPD3, LAMP2, RADX, GABRE, GATA1, PIM2, C1GALT1C1, IL13RA2, HDAC8, PQBP1, ATRX, RPS4X, OGT, CT83, ZBED1, ESX1, NYX, ACSL4, SOX3, ZMAT1, CT47C1, PABIR2, UXT, CBLL2, BEX1, RLIM, AR, G6PD, FAM47A, XAGE1A, HCFC1, ARMCX1, TCEAL6, FAM47B, NHSL2, TMEM255A, BEND2, SH2D1A, CHIC1, CENPI, SH3BGRL, TIMM8A, KRABD4, TMLHE, CT45A5, HMGB3, CENPVL3, GEMIN8, SYP, HUWE1, CD40LG, TMEM164, PDHA1, PRKX, NDP, SASH3, MOSPD2, SUPT20HL2, CXorf51A, DLG3, MTCP1, BCLAF3, CLCN4, SPANXD, SERPINA7, RRAGB, MAGEA10, ARMCX6, HCCS, PAK3, SMIM10, CHRDL1, VEGFD, MCF2, MTMR1, POF1B, PRAF2, ELK1, VCX3A, YY2, PNMA6F, UPRT, CT47A10, GAGE13, SCML1, AGTR2, USP26, XAGE5, HTR2C, BCORL1, TAB3, PLP1, OPN1MW3, TEX13A, ZDHHC15, CCNQ, F9, OTUD6A, PCDH11X, ZNF157, CT45A8, SLC38A5, PWWP4, FMR1, CT47A1, NHS, KIF4A, GDPD2, FAM3A, MAGEA1, FATE1, LDOC1, TENM1, IRAK1, P2RY10, FAM199X, HSFX3, ARAF, GPR174, BTK, EZHIP, PRPS1, IKBKG, IGBP1, PFKFB1, OPN1MW, UTP14A, FGF16, TMSB4X, SYTL4, ARX, GK, THOC2, TRAPPC2, SLC6A14, CSAG1, CT45A10, PORCN, PLAC1, MAGEA8, CT47A11, ACE2, MID2, SAT1, AWAT2, ZC4H2, RPL36A-HNRNPH2, FAM120C, RPGR, SPANXB1, SLC35A2, SSX4, EDA2R, SSX2B, CITED1, MAGEC3, GPM6B, CT45A1, RBM41, CYLC1, ZNF630, MPP1, CT45A6, FOXP3, DOCK11, BCOR, SMPX, BEX3, F8, SSX3, UBE2NL, DCX, MSL3, RPL10, TCP11X1, MAMLD1, CDKL5, MOSPD1, SLC9A7, AMELX, HS6ST2, DMRTC1B, ZC3H12B, PDZD4, PAGE2, GAGE10, FRMD7, GAGE12D, FAM50A, SSX1, PABIR3, ALG13, TMEM187, REPS2, UBA1, PWWP3B, PAGE5, COL4A6, MAGEB6, MAGEB4, GTPBP6, PABPC1L2A, MAGEA6, CTAG1B, TRPC5OS, MAGED4B, PRICKLE3, EOLA2, ZNF711, CSTF2, TSR2, CT47A6, FANCB, DCAF12L2, ELF4, PPP2R3B, TASL, GABRA3, OPN1MW2, ERCC6L, RTL8A, MAGEB6B, USP51, NDUFA1, TFDP3, TSC22D3, SLC7A3, PLCXD1, TEX11, PNPLA4, CNKSR2, ASB9, XIAP, MED14, MAGEB3, PRDX4, MAGT1, COL4A5, DACH2, KLF8, NEXMIF, XAGE3, DDX53, SLC6A8, ARMCX5-GPRASP2, MAGED4, ATXN3L, CT47A12, DNAAF6, F8A1, TEX13B, JADE3, TENT5D, RPL39, ARMCX3, GPR143, CHM, CDX4, CLCN5, PHEX, CSF2RA, PDK3, ARMCX2, CXorf58, XG, NDUFB11, RAB9A, RHOXF1, DDX3X, CMC4, NXF2, PAGE4, VGLL1, TLR8, WAS, RBMX, CD99, AMER1, GSPT2, TMEM47, RTL5, HEPH, ZRSR2, ARSD, INTS6L, GRPR, SRPX, TEX13D, TNMD, CRIPTO3, NR0B1, GAGE12G, HSFX1, TBX22, PCSK1N, TRO, SRPX2, GAGE2A, VBP1, WDR44, SPANXN3, CPXCR1, PBDC1, PHKA2, SSX7, UBE2A, FTSJ1, MAP7D3, FUNDC2, MAGEA11, VSIG1, GPR82, DCAF12L1, CXorf49B, ZNF674, MAOB, NBDY, IQSEC2, IL2RG, RGN, BEX4, MAGEB18, TCP11X2, TRMT2B, CAPN6, PLXNA3, EDA, OTC, BGN, ETDA, OFD1, PDZD11, ATG4A, MBTPS2, TBC1D8B, WNK3, PCYT1B, GPR119, APLN, FAM236D, AKAP14, GLOD5, ZNF449, P2RY8, WWC3, LONRF3, ARSL, RAB9B, APOO, TEX28, MAGEB16, PAGE1, TSPAN6, ARHGAP36, USP11, HDX, MAGEA12, CXorf51B, LRCH2, DHRSX, TCEANC, ZCCHC13, EFNB1, SLC16A2, MAGEA2B, SHOX, GPKOW, TCEAL2, RAB39B, NCBP2L, PRR32, FAM9A, KLHL13, SRPK3, PLP2, KDM5C, DRP2, PRRG1, RAB33A, MAGEA9B, CXorf66, CLTRN, IL13RA1, SPANXC, OR13H1, RENBP, MAGED1, RBBP7, CLIC2, BRWD3, MAGEB2, CETN2, MAGEA3, LANCL3, CT45A3, HSD17B10, MAGEC2, DCAF8L1, CT47A3, GRIA3, RPL36A, PNCK, TLR7, FAM9B, ASB11, SYTL5, CCDC22, SHROOM4, BRCC3, TMSB15A, SSX4B, AKAP4, XAGE2, RBM3, ARHGEF9, ATP6AP2, SLC25A43, RTL4, NSDHL, KLHL34, CSAG2, ABCB7, DKC1, L1CAM, CT45A7, H2BW2, UPF3B, NAA10, ZFP92, CCDC120, BCAP31, PLS3, XPNPEP2, ZNF41, VCX2, ZMYM3, P2RY4, BRS3, F8A2, TAF1, NXT2, SNX12, HSFX4, DNASE1L1, APOOL, IL1RAPL1, FAM133A, FHL1, NXF2B, NAP1L3, MID1IP1, KDM6A, CT47A5, DCAF8L2, ARSF, AVPR2, MAGEH1, XK, MAGEE2, PJA1, PPP1R2C, ARR3, ATP7A, GPR34, HSFX2, ANOS1, PABPC5, ARMCX4, ASMT, EMD, SHROOM2, SYN1, CASK, GPR50, CT47A4, OTUD5, ALAS2, HMGN5, FGD1, PIGA, CYSLTR1, IL9R, LAGE3, DIPK2B, GPC4, RIBC1, RBMXL3, TXLNG, SPANXN2, NUDT10, VCX, PHF8, NKAP, SH3KBP1, LOC127933115, SSX2, YIPF6, ZNF81, PASD1, GJB1, TCEAL9, CT47A2, AMOT, APEX2, GNL3L, FTHL17, GPRASP1, DUSP21, USP9X, TBC1D25, TBL1X, ETDC, MAGEE1, RAI2, CNGA2, H2AB1, TMSB15B, SYAP1, POU3F4, ITGB1BP2, BEX2, CTAG1A, SLC25A53, PRRG3, ARHGAP4, GUCY2F, CT47A8, TSPYL2, GLRA2, FAM156A, SERTM2, MXRA5, GPRASP3, ACTRT1, COX7B, ZNF75D, MED12, GPRASP2, H2AL3, FAM236B
Column: media-3.xlsx-FvM_promoter_methylation-Unnamed_9; media-4.xlsx-FvM_genebody_methylation-Unnamed_9; media-5.xlsx-FvM_gene_expr_DESeq2-Unnamed_9

Genes (678): KLHL15, HSFX3, SOWAHD, AWAT2, PNMA5, APLN, NKRF, TCEANC, DIPK2B, VGLL1, HPRT1, TMSB15B, USP11, WNK3, TNMD, UBE2A, PDZD11, BRCC3, GABRQ, CLCN4, ZNF182, LDOC1, ENOX2, ANOS1, GPM6B, TCEAL2, OTC, FAM9B, PRPS1, MAGEA11, ZC4H2, NCBP2L, ZNF75D, GABRE, OGT, MAGEB2, STEEP1, USP51, TMLHE, APEX2, TCEAL3, SLC10A3, FGD1, CENPI, ARMCX2, PRRG3, PCDH11X, CENPVL3, PNMA3, DCAF8L2, NALF2, CT83, HAUS7, CSAG1, PCSK1N, LHFPL1, HTR2C, FATE1, TCEAL6, ITGB1BP2, GCNA, AGTR2, SLC9A7, GLRA2, CBLL2, MOSPD1, LRCH2, P2RY4, TEX13C, MAGED4, OTUD6A, TMEM164, AKAP4, GLA, ABCB7, SSR4, ZMYM3, DLG3, CHM, SPANXN4, CAPN6, SUPT20HL2, RBM41, MAGEE2, HCFC1, NLRP2B, SAGE1, CTAG1A, ZMAT1, XKRX, CENPVL2, TAF7L, USP27X, HSFX4, GAGE10, USP9X, MMGT1, MAGEB16, USP26, ESX1, ARMCX6, MSL3, XPNPEP2, PSMD10, ZNF157, THOC2, PAGE5, EFHC2, TSR2, MCF2, VMA21, SEPTIN6, CXorf38, RBMXL3, TCP11X2, DDX3X, HDAC6, BEX3, SLC16A2, GK, ZBTB33, CCNQ, CXorf66, RNF113A, SPANXN5, MAGEC2, BMP15, PGK1, CHRDL1, PPEF1, PDK3, WDR44, VBP1, RTL3, COL4A6, PWWP3B, BEX4, SSX1, TIMM8A, RPS4X, TCEAL9, TAF1, WDR13, ZNF280C, BCORL1, SLC7A3, CLIC2, ETDA, PHKA2, UTP14A, MOSPD2, SYTL5, FMR1, FOXR2, SERPINA7, BEND2, ZNF185, FOXP3, FRMPD4, GPR143, YY2, NUDT11, FOXO4, BRS3, ZDHHC15, PAGE1, DKC1, ARAF, TENM1, CT45A10, FUNDC2, MAGEB5, GPRASP3, IDS, RAB40AL, AMOT, ACOT9, CT55, PABIR2, TMSB4X, EGFL6, MID1, ARHGEF9, ETDC, UPF3B, RTL8A, ADGRG4, KLHL34, SCML2, TEX13D, OPN1MW, DNAAF6, ZNF630, CTPS2, ZNF449, ACSL4, TSPAN7, UBE2NL, UBQLN2, PJA1, SPANXA1, BRWD3, SHROOM2, TMEM185A, RAB39B, EDA2R, ARHGEF6, RGN, KLHL4, SOX3, KLF8, FTSJ1, ATRX, RS1, EOLA2, MAGED4B, CASK, CLCN5, SLC25A53, PCYT1B, CXCR3, GUCY2F, L1CAM, SMPX, MTMR8, SYN1, OPN1LW, SRPX, PAGE2B, ZCCHC12, TCEAL5, HDX, TCEAL8, P2RY10, PAGE3, XAGE5, HSD17B10, CXorf58, XAGE3, MAGEA4, SATL1, TREX2, GLUD2, SLITRK4, RPS6KA3, NKAP, PFKFB1, PQBP1, MAMLD1, MBTPS2, SPANXB1, ALG13, FANCB, ARL13A, PABPC1L2A, PPP1R3F, ZNF275, EDA, NDUFB11, RP2, SMIM10L2B, TAFAZZIN, ZRSR2, SLC9A6, PABIR3, BCOR, HMGN5, LOC122319696, ATG4A, ADGRG2, FAM9A, MAGEB4, PIR, SH3BGRL, SPACA5B, FAM120C, SPANXD, PRPS2, PAGE2, HEPH, TMEM35A, BMX, NXF2B, BEX2, PLAC1, GPR50, TBX22, SLC25A14, GPR174, EMD, MAGIX, CYSLTR1, ATP6AP2, ITM2A, MECP2, ALAS2, CDX4, GPR119, PRR32, CHST7, IL13RA1, TFE3, MAGEB6, ASB9, TCEAL4, VEGFD, SPANXA2, XIAP, PCDH19, GAGE1, AKAP14, SPRY3, LAS1L, GPR82, GDI1, KRABD4, SLC6A8, RBBP7, PHF6, BCAP31, ZFX, CLTRN, H2BW1, GSPT2, NRK, KIAA1210, ZCCHC18, FAAH2, CACNA1F, OPHN1, TENT5D, LAMP2, DDX53, MAP3K15, FTHL17, PORCN, COL4A5, RTL8B, ARMCX5, NUDT10, TBC1D8B, SYP, PDZD4, ARHGAP4, VSIG4, DCAF12L1, HNRNPH2, RAI2, SCML1, LUZP4, DMD, CLDN2, RBM3, CXorf65, KANTR, CUL4B, H2AL3, GPC3, PNMA6F, SH2D1A, MAGED1, PLXNA3, DGAT2L6, PPP4R3C, EZHIP, ACTRT1, CYLC1, FAM47B, IGBP1, ARHGAP36, ZNF711, TFDP3, RTL8C, GLOD5, CFP, FAM47A, FAM199X, G6PD, BTK, CCDC160, DMRTC1B, PRRG1, MAGT1, SYTL4, NYX, PPP1R2C, NXF3, TSPYL2, GJB1, TXLNG, DCX, TIMM17B, TCEAL1, ATP7A, RTL5, PRDX4, HTATSF1, CD40LG, MAP7D3, IL1RAPL1, LPAR4, MAOA, PABPC1L2B, XAGE2, XAGE1A, MORF4L2, ATP11C, MED12, AR, NONO, GRPR, FAM3A, FHL1, AVPR2, IL1RAPL2, HUWE1, MAGEE1, MAGEB18, GPKOW, DRP2, C1GALT1C1, CNGA2, GRIPAP1, PWWP4, GNL3L, FGF16, TMSB15A, ASB12, TSC22D3, SUPT20HL1, RAB9B, MAGED2, SPANXN1, ELK1, MAGEA1, SPIN2A, ERCC6L, DYNLT3, SPANXN2, NHSL2, MAOB, RHOXF1, TAB3, MAGEB1, CCDC120, CCDC22, NBDY, SPIN2B, BEX1, IL13RA2, LAGE3, FRMD7, ITIH6, NAA10, MAGEB3, DACH2, ZNF81, REPS2, CITED1, KCNE5, NAP1L2, XK, HDAC8, RIPPLY1, ARR3, GPC4, UBA1, GATA1, NXT2, CDK16, MBNL3, UBL4A, SLITRK2, FMR1NB, ZDHHC9, AMELX, CFAP47, PAK3, NDP, SMIM10L2A, PHEX, CXorf51A, MPP1, MAGEB6B, OTUD5, SSX7, RBMX2, FUNDC1, F8, PBDC1, RADX, RRAGB, AWAT1, ELF4, RPL36A, KDM5C, APOOL, HS6ST2, CNKSR2, ZCCHC13, SHROOM4, CETN2, PHKA1, MED14, RPL39, VCF2, DCAF12L2, DOCK11, MCTS1, RPGR, LOC100533997, ABCD1, DCAF8L1, FAM9C, BEX5, SLC25A43, MAGEA8, SMS, TLR7, ZNF674, RTL4, ARHGAP6, TRPC5OS, STAG2, RNF128, CDKL5, TEX11, RPA4, DIAPH2, OR13H1, FAM156A, NEXMIF, RBMX, IRS4, ZXDA, PNCK, TCEAL7, TAF9B, SPIN3, RAB41, MAP7D2, RPS6KA6, TMEM255A, RAP2C, SPIN4, CMC4, BCLAF3, ZNF41, PLP2, PTCHD1, F9, WAS, GPR173, EBP, SPACA5, KDM6A, TEX13A, SSX5, PRKX, TRAPPC2, ATP2B3, TASL, PAGE4, LONRF3, CD99L2, POLA1, UPRT, SMIM9, GDPD2, MAGEC3, PASD1, CRIPTO3, PNMA6E, RAB33A, SNX12, ATP1B4, NLGN3, NR0B1, SERTM2, MSN, ARMCX3, TMEM47, INTS6L, AMER1, SPANXC, TLR8, SPANXN3, SRPX2, SMARCA1, TRPC5, RLIM, AMMECR1, PLS3, MID2, H2AP, CYBB, FGF13, STK26, CCNB3, DGKK, GEMIN8, GPRASP2, LOC101059915, WWC3, GRIA3, ZC3H12B, PGRMC1, SSX3, TRMT2B, SLC35A2, NHS, OCRL, SH3KBP1, DUSP9, SLC6A14, MAGEC1, EFNB1, GABRA3, CXorf51B, FAM50A, TKTL1, ZFP92, MTCP1, PIGA, FRMPD3, ARX, AFF2, STARD8, RTL9, SMIM10, NSDHL, JADE3, FLNA, GAB3, PDHA1, FAM47C, RAB40A, PIM2, LANCL3, ARMCX1, CSTF2, ACE2, TBC1D25, POU3F4, IRAK1, VSIG1, RPL10, CHIC1, ZXDB, KLHL13, MTM1, IGSF1, WDR45, MTMR1, PRAF2, SUV39H1, MORC4, HMGB3, MAGEB10, GPR101, PHF8, ARMCX4, GPRASP1, TRO, TBL1X, KCND1, POF1B, GNG5B, TEX13B, PGAM4, YIPF6, ZIC3, NOX1, TSPAN6, AIFM1, RHOXF2B, NUP62CL, APOO
Column: media-6.xlsx-sex_DMRs-SYMBOL

Paper: PMC11042362 (part 1 of 2)
